Paper: PMC9850095
Source: Rummagene, which extracts columns of genes from supplementary tables. Genes are given as human symbols even where the study used another organism, and not in the table's order.

Column: DataSheet_4.docx-1-gene_id
Caption: cavity of the tumor was filled with beta-tricalcium phosphate (β-TCP) ( Figure 1C and **Supplemental Figure 1**)  Click here for additional data file
Genes (5): MEPE, FGF23, FGFR1, KL, SFRP4
